Gene lists read by software from the paper's tables and supplementary files (Rummagene). Names were converted to human gene symbols, whatever the organism studied; row order is not kept.

Genes (11): CCL1, CXCL8, IL10, IL6, MX1, OAS1, RIGI, TLR3, TLR4, TLR7, TLR8
Column: 41541_2023_621_MOESM1_ESM.docx-0-Gene; 41541_2023_621_MOESM1_ESM.docx-2-Definition_of_vaccine_response_1; 41541_2023_621_MOESM1_ESM.docx-3-Definition_of_vaccine_response_1; 41541_2023_621_MOESM1_ESM.docx-4-Definition_of_vaccine_response_1; 41541_2023_621_MOESM1_ESM.docx-5-Definition_of_vaccine_response_1; and 1 more
Caption: The frequency of genotypes of the 23 host SNPs were summarized (Supplementary Table **1**)  Supplemental material

Paper: PMC9940051
